Paper: PMC7378236
Gene lists read by software from the paper's tables and supplementary files (Rummagene). Names were converted to human gene symbols, whatever the organism studied; row order is not kept.

Column: 41598_2020_Article_69260.nxml--Unnamed_0
Caption: TSQCC and normal thymus tissues is summarised in the volcano plot shown in Fig. **1**  Top 10 genes that were differentially expressed in thymic squamous cell carcinoma compared with normal controls according to p valuesKITPRAMECD36IGF1RRUNX1FCGR3AICAM2CCL20CCL14EPCAM
Genes (10): CCL14, CCL20, CD36, EPCAM, FCGR3A, ICAM2, IGF1R, KIT, PRAME, RUNX1
